Paper: PMC5101433
Source: Rummagene, which extracts columns of genes from supplementary tables. Genes are given as human symbols even where the study used another organism, and not in the table's order.

Column: cvja-27-152.nxml--Genes; cvja-27-152.nxml--Ensemble_gene_number
Caption: four-and-a-half LIM domains 1 (FHL1), lamin A/C (LMNA) and lysosome-associated membrane protein 2 (LAMP2) (**Table 1**)  List of genes that were subjected to mutation screening in this studyENSG00000134571ENSG00000092054ENSG00000118194ENSG00000129991ENSG00000140416ENSG00000111245ENSG00000160808ENSG00000159251ENSG00000198523ENSG00000129170ENSG00000022267ENSG00000106617ENSG00000102393ENSG00000160789ENSG00000005893
Genes (15): PLN FHL1 TNNI3 MYL3 TPM1 MYBPC3 ACTC1 PRKAG2 GLA LAMP2 MYH7 TNNT2 LMNA MYL2 CSRP3
